Paper: PMC8233692
Source: Rummagene, which extracts columns of genes from supplementary tables. Genes are given as human symbols even where the study used another organism, and not in the table's order.

Column: mmc2.xlsx-gns_df-Symbol
Caption: in a LASSO regression model. The resulting 249 gene regression models (M_GA_Core) (Figure S2; **Table S3**)  Table S3. The 249-gene core transcriptome predicting gestational age, related to Figure 2The gene symbol, ENTREZ database identifier and coefficient in the lasso regression model are shown. A positive LASSO regression coefficient represents an increase in predicted gestational age at blood draw with increasing log2 gene expression, while a negative coefficient represents an inverse relation between gene expression and gestational age. Predictor genes in this model are shown in Figure 2C. See also STAR Methods, Identification of a core transcriptome predicting gestational age
Genes (194): VPREB3 OLFM4 F5 TMEM144 APOBEC3D NLRC4 CD22 IFIT1B CNNM3 FYN CASP7 MS4A2 SIDT1 FCRLA CUL1 PNP DET1 LAP3 SEL1L3 VKORC1 JADE2 EBF1 MRPL49 OGFOD1 GZMB RETN AHSP SASH1 NFATC3 SCFD2 LTF LAX1 MS4A3 YOD1 ZDHHC19 SERPINB10 ADAM9 TCTN3 ABCG1 TCTN1 LBH PLXDC2 GDE1 RHOH BCL2L15 HLA-DOB ARHGEF3 ARHGAP18 S1PR1 CLEC5A CEACAM6 MYLIP DEFA4 TLE5 SLA2 PLXDC1 PHOSPHO1 MAPRE2 CD3E TERF2IP MAOA SIAH2 EIF2AK3 CCNDBP1 CD79B TOP6BL BLNK RFTN1 IL15 TFDP1 SWAP70 FPR3 FAM13A HLA-DOA CCR4 HEG1 SUCNR1 RPS24 CD79A SLC26A8 CD99 PAQR8 CAMP TCN1 IL12RB2 BET1L ANXA3 UPP1 DBP CILK1 SLC8A1 FCRL5 MYOF MPO SLC25A37 STAT1 APOL3 BTN3A2 MTHFD2 LCN2 FLVCR2 AGFG2 TCL1A ID3 NCOR2 FAM43A METTL9 ORM1 CA1 TMEM116 ABCA1 FMNL2 S100A8 SLAMF8 TBC1D8 ENPP3 MICAL2 FCRL1 LPAR5 CD27 P2RX7 CHMP7 NCEH1 CD72 CPA3 CCR2 CEACAM8 KLF10 FOXO3B TAGAP TNIK CPEB4 SKAP1 GADD45A CD6 RNASE3 CNR2 OR2W3 SKIL ERG P2RY10 SH3GLB2 HDC BCL11A CD163 NMT2 CD40LG HAVCR2 SUSD1 MMP8 CD28 FAM151B PPP1R16B IL32 NIBAN3 SIT1 PHF1 SNX3 UBE2F KLF8 GNLY SACK1A PHTF1 SORT1 EPB41L3 EEIG1 STOM GART RNF175 PDZK1IP1 VCAN GYG1 IKZF3 AFF3 C16orf54 MSR1 DUSP10 PIGU MS4A6A CHIT1 PFKFB2 SPOCK2 ALG9 RUVBL1 SPIB RAB37 MCEMP1 OLR1 HP NINJ1 TENT5C COG8 MXD4 CD1C

Column: mmc2.xlsx-Sheet1-Symbol
Genes (112): NCEH1 CD27 RNASE3 KLF10 NIBAN3 PPP1R16B GDE1 AHSP SLC26A8 LTF DEFA4 S100A8 APOL3 SIDT1 EEIG1 CEACAM8 IL15 RNF175 MSR1 ALG9 OR2W3 CHMP7 CD3E CD79B SIT1 RPS24 MMP8 CD72 FAM13A LPAR5 ARHGEF3 MCEMP1 NCOR2 CCR2 EBF1 UPP1 ARHGAP18 TENT5C TLE5 FCRLA FMNL2 CNNM3 SKIL FOXO3B SASH1 TOP6BL PHTF1 MTHFD2 FPR3 LCN2 HLA-DOA VPREB3 CD40LG S1PR1 SLA2 CD79A FCRL1 MAOA SPOCK2 GNLY AGFG2 HAVCR2 IL32 P2RX7 SIAH2 AFF3 PLXDC2 SLC8A1 ADAM9 BLNK MPO SUSD1 CAMP TCL1A STAT1 GART SUCNR1 TCN1 IKZF3 PFKFB2 SLC25A37 SACK1A P2RY10 F5 METTL9 LBH CNR2 IL12RB2 TCTN3 CD163 RETN CHIT1 TMEM116 CASP7 VCAN SLAMF8 CD6 MICAL2 CD22 CA1 SEL1L3 CEACAM6 JADE2 OLR1 ORM1 CLEC5A FAM151B ZDHHC19 MYOF KLF8 DUSP10 GZMB

Column: mmc5.xlsx-PPROMD2C2-SYMBOL
Caption: adjusting for cohort and time point (moderated t test; q < 0.1) (Figure 5B; **Table S7**)  Table S7. List of 402 maternal whole-blood RNAs with significant changes before diagnosis with PPROM, related to Figure 5Results are based on Calgary and Detroit cohorts and supported by evidence from samples collected at 17-23 and 27-33 weeks. Moderated t test p values and log2 fold changes (PPROM/Control) are included together with false discovery adjusted p values (q). Expression levels of the 402 genes significant in PPROM (see Figure 5B) were obtained as described in STAR Methods, Differential expression and abundance analyses
Genes (334): H1-4 ZNF567 CD55 MSL3 RALGAPA2 AMOTL1 JMJD6 CLASRP CR1 ICAM2 ZBTB17 PACSIN2 CSAD MCEMP1 ZNF345 CPD P2RY10 PHYKPL TBC1D10B ADRB3 ZNF585B CARS1 CD52 IL18RAP CZIB DLAT PPP1R16B OPLAH SIPA1L2 THOC6 ZNF284 PTPRCAP FCER1A MPHOSPH10 TECR GPR18 THBS3 CYB5R1 PFKFB2 KRTCAP2 ZNF276 API5 IL18R1 ZNF839 CARD6 DOCK4 KIR3DL1 HLX MRPL37 ADAM9 SLAMF6 EIF3K NECAB2 KIF20B STARD4 LONRF3 ZNF287 EIF3L PAQR8 NSUN7 PTPRG ZNF407 CPEB3 KLHL2 VNN1 TMEM209 ZNF594 CMTM7 LILRB3 ERG28 BRD3OS IL17RC DDAH2 PHB1 DACH1 FAM50B ZNF543 CALB1 IL17RA MAP3K20 TAB2 GRAMD1A ATP9A ZNF331 KCNJ15 GBA1 LMTK2 HSPA8 SHROOM4 EHBP1L1 ZNF570 SRPK1 CD177 NDUFA9 IFT27 ZNF30 IQSEC3 ZNF844 HLA-F RPP38 ATXN10 PHTF1 NBEAL2 USP32 HSPA9 ANKRD46 SLC8A2 PFKFB3 PCYT1A CRIM1 FLOT1 MAP4K4 LY6G6C PTCD2 NARS1 M6PR TYK2 RETSAT MAPK14 SPRYD4 GK FADS2 UBE2C PPIB F5 ENTPD7 PLD4 APBB2 SLC1A3 MRPL27 ZNF467 WASF3 ITGB4 CD63 XTBD1 HLA-DPB1 PCDHGB7 MRPL49 NPL IL1R2 ARID5A STT3A TMEM223 GPAT4 CETP PLB1 SGSH FRMD4B H4C2 EIF3H LIMK2 ST3GAL4 JAG1 LMNB1 PCDHGA12 ZNF383 DNTTIP1 PRPS2 TECPR2 PHF21A FSTL1 RGS3 PRKCD MEF2A DNAJC5 MTMR3 WIPI1 PHLPP1 ALKBH3 GYG1 ZW10 RBBP7 ZNF605 RASGRP4 TMEM109 SAP30L GTPBP1 IRAK1BP1 PLXNC1 CLPSL1 CFAP97D1 SNRNP40 SLC9D1 RIOX1 CD3G ZNF461 RMND1 PKNOX1 PPP6C METTL2A MAST4 COX16 RAB11FIP4 ZNF45 ALOX5 TRUB1 RSL1D1 IL12RB2 ACAA1 GRB10 STX19 TMSB10 ARL1 TIMM21 PPP3CC CPT1A ZNF440 SCARF1 PLEC GRIPAP1 FAM221A HK3 UBR5 ATAD3A ZNF235 WWC3 IL1R1 TTC9 KLRD1 PDCD2L CALR BMX FNBP1L SLC25A32 ATP5F1D TFE3 SNAP91 DTD2 MON1B CNR2 ZNF260 SPCS1 NOG ZNF829 ZUP1 CAMKK2 ALDH1B1 GTSF1L DYSF EXOSC6 MRPL51 MOB3C ITGAM RPL8 ZFP3 DOLK LIMK1 MAGOHB MYO7B CACNA1E PPIAL4A CALD1 LRP10 ZSWIM6 CCDC17 SLC6A4 EMILIN2 ICAM1 TSPAN31 MKNK1 TMED2 NLRC4 E2F3 MGAM WDFY3 EBLN2 TLE5 NLGN3 AAR2 CHTF8 MRPS18A SLC25A6 EXD2 UPP1 ST6GALNAC3 CD79A SRM CLEC1A GARIN1A STARD7 TSEN54 FIGNL1 CETN3 TBC1D14 RAD23B PLPBP RAB20 DENND5A KBTBD3 VPS8 PPIE DCXR CRTAP B3GALT6 ARHGEF11 FAIM PEX11A SLC26A8 AADACL3 ATG16L2 RAB26 NT5DC3 KRT20 UTP15 IGFBP2 C19orf33 RPL18 IGF2BP3 KIF1B NUDT21 ARL4C MAT2A MEAK7 AGER UMPS ACADVL KREMEN1 TUBB LATS2 EIF3G NECAB1 XPA CLIP1 CUX1 MGAM2 PABPC1L ZNF710 EIF3F OR2A2 SRA1 PLD2 ZC3H3 VPS9D1 TLR4
